Paper: PMC6030885
Source: Rummagene, which extracts columns of genes from supplementary tables. Genes are given as human symbols even where the study used another organism, and not in the table's order.

Column: gky407_supplemental_files.docx-3-Factor2
Caption: 60 Hi-C libraries from 14 human primary tissues and 46 human cell lines (see **Supplementary Table S1**)  Click here for additional data file
Genes (5): BRCA1 CTCFL GATA1 JUNB MYC
